Paper: PMC6972895
Source: Rummagene, which extracts columns of genes from supplementary tables. Genes are given as human symbols even where the study used another organism, and not in the table's order.

Column: 41598_2020_Article_57602.nxml--Cell_cycle_genes
Caption: involved in cell cycling and whose expression co-occurs with CCT2 in breast cancer (Table **1**)  Cell cycle genes that correlate with CCT2 based on breast cancer stageBUB1PRKDCPLK1YWHAQPCNAMCM2GSK3BSMC3STAG2YWHAGSMC1ACCNA2MCM4SKP1CDK2CDK1BUB1BBUB3MDM2YWHABMAD2L1CDC23YWHAZCDK4CCNB1CDC27RAD21
Genes (27): BUB1 BUB1B BUB3 CCNA2 CCNB1 CDC23 CDC27 CDK1 CDK2 CDK4 GSK3B MAD2L1 MCM2 MCM4 MDM2 PCNA PLK1 PRKDC RAD21 SKP1 SMC1A SMC3 STAG2 YWHAB YWHAG YWHAQ YWHAZ
